Source: Rummagene, which extracts columns of genes from supplementary tables. Genes are given as human symbols even where the study used another organism, and not in the table's order.

Genes (13): ARPP21, EBF4, ESRRG, GPR35, IFT140, LAMA1, LMTK3, NFE2L3, OR2T27, RBM26, TMEM204, ZNF536, ZNF727
Column: 13148_2020_990_MOESM4_ESM.xlsx-mapped_genes-Overlapping_gene
Caption: false discovery rate (FDR) of < 0.01, adjusted for blood cell-type compositions (Additional file **4**)  Additional file 4: Table S3. PHMDS DMRs: Details for each DMR listed include: chromosome, start and end, width, number of CpGs, statistical significance (Stouffer and Fisher test), distance to nearest CpG island, distance to nearest gene and where available overlapping gene/s

Paper: PMC7789817
